Paper: PMC6555714
Source: Rummagene, which extracts columns of genes from supplementary tables. Genes are given as human symbols even where the study used another organism, and not in the table's order.

Column: 12881_2019_830_MOESM3_ESM.xlsx-Suppl_Table3-Unnamed_3
Caption: 5. The association of these 10 SNPs was validated in replication analyses (Additional file **3**)  Table S3. Metabolic syndrome associated loci in males. Association results of these loci were shown in the discovery stage (KARE), replication stage (Rural1816, Rural3667, and HEXA), and overall meta-analysis, respectively. (XLSX 15 kb)
Genes (7): PRSS35 NUDT16 TRPM3 SOX14 GML STAM2 APOA5

Column: 12881_2019_830_MOESM1_ESM.xlsx-Suppl_table1-Unnamed_3
Caption: female-specific genetic loci for MetS, we conducted two stage sex-stratified GWAS. In the stage **1**  Table S1. Metabolic syndrome associated loci in females. Association results of these loci were shown in the discovery stage (KARE), replication stage (Rural1816, Rural3667, and HEXA), and overall meta-analysis, respectively. (XLSX 13 kb)
Genes (8): GPR139 ZNF790 DCT C6orf89 PCM1 FAM124A RPL37A BAZ2B
